Source: Rummagene, which extracts columns of genes from supplementary tables. Genes are given as human symbols even where the study used another organism, and not in the table's order.

Genes (5): CD9, DPP7, HEXB, PAM, PDCD6IP
Column: 41598_2023_43791_MOESM1_ESM.docx-0-Gene_Nameb
Caption: electrophoretically separated salivary proteins from various groups were subjected to mass spectrometry analysis (Fig. **S1**)  Supplementary Information

Genes (7): BLTP3B, CCBE1, CCT3, H2BC1, PARP4, ROR2, YWHAE
Column: 41598_2023_43791_MOESM1_ESM.docx-1-Gene_Nameb
Caption: electrophoretically separated salivary proteins from various groups were subjected to mass spectrometry analysis (Fig. **S1**)  Supplementary Information

Genes (87): ACP3, AFAP1, AK9, AKR1B10, ALDOC, APEX1, APOB, ARHGEF9, AVPR1A, BIRC2, BKGD, BPI, BPIFA1, C4B, CAPZA1, CD14, CD44, CDH18, CHI3L1, CHI3L2, CHIT1, CNTNAP1, CSTA, CTSC, CTSZ, DHX9, DPP6, EEF1A2, ENO3, EZR, FAM131B, FN1, FOLR1, GBP6, GC, GOT2, GPR160, GPX3, GSR, GSS, GSTO1, HEXA, HSPA9, HSPB1, IGLL1, IQGAP1, ITLN1, KLK13, LDHAL6B, LDHB, LEO1, LRG1, LTA4H, MDH2, MGAM, MIF, MMP8, NAGLU, NPC2, ORM2, PDIA6, PGM1, PHYHD1, PLBD1, PLS1, PLS3, PRAG1, PRDX4, PRSS8, PSMA6, PSMA8, PSMB1, PTPRM, QPCT, QSOX1, RAB5C, RMND5B, SERPINB2, SERPINB5, SERPING1, SH3BGRL, SHISAL2A, SIRPA, SOD2, SPTBN1, TGM1, TSPAN1
Column: 41598_2023_Article_43791.nxml--Gene_name
Caption: from various groups were subjected to mass spectrometry analysis (Fig. S1). A total of 3**2**  List of salivary proteins specific for Unruptured ectopic pregnancy women (UREP) identified by LC–MS/MSHAL HISEEF1A1AMY2BSPRR2GHSPA1LSFN HME1IGLV3-10IGKV1-6SLPIIDEEEF1GCAPZA2RAB15TUBA1BBLMHBLTP1ASPRV1TADA2BSNED1PERPDNAH9CALML5CPNE7CPA4

Genes (20): AMY2B, ASPRV1, BLMH, BLTP1, CALML5, CAPZA2, CPA4, CPNE7, DNAH9, EEF1A1, EEF1G, HSPA1L, IDE, PERP, RAB15, SLPI, SNED1, SPRR2G, TADA2B, TUBA1B
Column: 41598_2023_Article_43791.nxml--Gene_Name

Paper: PMC10558548
